Source: Rummagene, which extracts columns of genes from supplementary tables. Genes are given as human symbols even where the study used another organism, and not in the table's order.

Genes (9): PPIL2 PRPF19 TRIP12 UBE2G1 UBE2I UBE2N UBE2O UBE2W UBE4B
Column: ijms-19-01751.nxml--Term
Caption: differentiation etc. [48,49]. In the present study, there are 16 DEGs in this pathway (**Table 7**)  DEGs in “Ubiquitin mediated proteolysis” pathway of KEGGE2UBE2OUBE2WUBE2NUBE2D-EUBE2IUBE2G1c25902.graph_c0E3UBE4BCYC4PRP19Cul3SYVNCdh1TRIP12

Paper: PMC6032440
